Paper: PMC4411097
Source: Rummagene, which extracts columns of genes from supplementary tables. Genes are given as human symbols even where the study used another organism, and not in the table's order.

Column: pone.0122270.s001.xlsx-DL02_2way_ANOVA-Gene_Symbol
Caption: (fold change threshold = 1.50; ANOVA, Storey-Tibshirani false discovery rate correction, P < 1E-05) (**S1 Table**)  List of upregulated genes in pancreatic cancer cells with PA treatment.(XLSX)  Click here for additional data file
Genes (112): ADAMTS4, AEN, ATF3, B3GNT5, BIRC3, C3orf52, CAMTA1, CAPRIN2, CASP1, CCN1, CCN2, CCNE2, CD83, CDC25A, CDCP1, CDKN1A, CEBPG, CIDEB, CLCF1, CTPS1, CTSC, CXCL1, CXCL2, CXCL3, CXCL8, DDIT3, DNAJA4, DNAJB1, DUSP1, DUSP2, DUSP5, DUSP6, EBNA1BP2, EGR1, EGR3, EIF4A2, EREG, FOS, FOSL1, GADD45A, GBP1, GBP3, GRAMD1B, HBEGF, HERPUD1, HKDC1, HMOX1, HNRNPM, HOOK1, HSPA1A, HSPA1B, HSPA6, HSPA8, IER3, IER5, IL12A, IL1B, IRAK2, KLHL29, LIF, LRP8, LTB, MAFF, MARS2, MB21D2, MCL1, MMP1, NAV3, NFKBIA, NFKBIZ, PABPC1L, PHLDA2, PHLDB2, PLEKHG6, PNP, PTX3, PXDC1, RBM3, RCAN1, RELB, RPL37A, RPS4X, SAMD4A, SAT1, SDC4, SERPINB8, SERPINE1, SH3BGRL, SH3BP1, SLC16A6, SLC3A2, SMAGP, SMURF2, SOCS2, SPRY4, SRP19, STC1, STX1A, TMEM201, TNF, TNFAIP2, TNFAIP3, TNFRSF12A, TNFRSF9, TNFSF18, TNFSF4, TRA2B, TRAF1, TRIB3, TXNRD1, UPP1, ZFAND2A
